Paper: PMC9937984
Gene lists read by software from the paper's tables and supplementary files (Rummagene). Names were converted to human gene symbols, whatever the organism studied; row order is not kept.

Column: mmc3.xlsx-Sheet1-Supplementary_Table_S4_PLOD-related_genes
Caption: Multimedia component 3
Genes (100): LAMC1, MYH9, FAP, P4HA3, KIRREL1, PDPN, FZD2, TMED9, SDF4, CLSTN1, LOXL2, TRIO, TBXA2R, PDLIM7, BMP1, P3H1, BGN, ITGA5, HTRA1, PLOD3, VKORC1, GNB1, COL5A1, FKBP7, SLC12A4, COLGALT1, AP1M1, CMTM3, SERPINH1, PHLDB1, LAMB1, IKBIP, TGFB1I1, PLBD2, TMEM263, KDELR1, TMEM184B, PDGFC, TTYH3, AGRN, CPQ, ANXA5, PMEPA1, HSPG2, SLC39A13, FAM234A, GALNT2, GLG1, DKK3, FKBP14, NOMO1, EMC1, C1QTNF6, MYL9, SNAI2, P4HA2, IGFBP7, TSHZ3, SLC9A1, AGPAT1, MMP14, CHPF, CYB5R3, PIGT, HHIPL1, EHD2, TMEM200B, ITGB1, CALD1, POFUT2, XYLT2, COL18A1, CLIC4, GPX8, CALU, MFAP2, RAB11FIP5, DDOST, PLA2G15, MAD2L2, PLOD2, APP, COL16A1, FLNA, LGALS1, CAPZB, SELENON, B4GAT1, PXDC1, CNPY4, MFGE8, KIAA2013, POGLUT2, CERCAM, PTK7, FKBP9, LPCAT1, P4HA1, CAVIN1, CD276

Column: mmc3.xlsx-Sheet1-Unnamed_1
Caption: Multimedia component 3
Genes (92): BMP1, UBTD2, GINM1, RSPRY1, LOXL2, CKLF-CMTM1, CDK2, RYK, KATNAL1, B3GNT9, PDGFC, HLTF, PRKD3, CLIC4, CCDC50, FNDC3B, U2SURP, PTTG1IP, MAN2A1, POFUT4, SLC15A4, CALU, HPS3, ZDHHC7, HHIPL1, GXYLT1, LOX, P4HA1, CNN3, ANO6, COMMD2, MSANTD3, SLC16A3, SNX7, GALNT2, GPX8, GNB4, ERGIC1, CYB5R3, ATP13A3, YIPF5, MGAT1, TICAM2, POFUT2, DDOST, ARFGAP3, PLOD1, SGCB, TMED7, TBC1D8B, RAP1A, SLC39A14, PDIA5, MMP14, SPIN1, PIGK, SPOP, GLB1, TRPC1, MAPK9, GNB1, PGK1, PPIL4, C5orf15, TMEM263, FERMT2, MBTPS1, EMC1, FUCA2, STARD3NL, IKBIP, GLG1, COPB2, SRGAP2C, ITGA5, OSMR, SMARCA1, AIDA, JOSD1, ARSK, CSGALNACT2, CMTM1, AMOTL2, RAB23, HNRNPH3, PGM1, RPN1, GANAB, ANXA5, PAK2, LPP, SLFN11

Column: mmc3.xlsx-Sheet1-Unnamed_2
Caption: Multimedia component 3
Genes (99): DDOST, TRIP6, HYOU1, PRKRIP1, COLGALT1, POLR2J, PSMC2, CGB7, SELENON, CLIP2, PDAP1, MARVELD1, GLG1, LAMB1, IFT22, PON2, KCTD17, FHL2, PMEPA1, OBSL1, CERCAM, CTSZ, PDGFA, SERPINH1, PRAF2, GNA12, AP2B1, P4HA1, MMP14, GALNT2, ZNHIT1, SLC12A9, XYLT2, SLC2A6, LAMC1, TMEM263, CNPY4, SRI, NOMO1, AP4M1, HSP90B1, TBXA2R, B3GAT3, PLOD1, GNB2, CDK18, PLA2G15, PHLDB1, ARPC1B, DNAJC2, ZKSCAN5, SGCE, BRI3, GRINA, IKBIP, HSPG2, TAF6, LGALS1, AGRN, SDF4, PIGT, ALKBH4, POFUT2, IGFBP7, TMED9, POGLUT2, ITGA5, ZSCAN21, FIS1, AP1S1, CD276, BET1, TTYH3, CPSF4, EPHB4, AMPD2, CHPF, COPS6, ARMC9, NLGN2, ARFGAP1, MOSPD3, CPQ, CCDC102A, RILPL1, CDK14, SLC39A13, P3H1, AP1M1, DKK3, PRKCSH, MUC12, TINAGL1, FZD2, LRWD1, SLC12A4, MAD2L2, KIF7, RIPOR1
